Paper: PMC3765177
Gene lists read by software from the paper's tables and supplementary files (Rummagene). Names were converted to human gene symbols, whatever the organism studied; row order is not kept.

Column: 1478-811X-11-60-S1.doc-0-Genes
Caption: infection, we performed a genome-wide transcriptional analysis using total RNA isolated from HN878- or CDC**1**  Additional file 1: Table S2Level of expression and p-value significance of SDEG in the lungs of Mtb-infected rabbits at 3 hours  Click here for file
Genes (890): GPBAR1, SLC40A1, GCSH, TPST1, CHI3L2, LRP3, QPCTL, CLXN, CHRM4, CLUL1, LIPF, TGFBI, PITPNM2, ADGRL4, EFNB2, SMIM3, OR5K3, EME1, SERINC1, PPIL6, IL11RA, NUMB, ASB9, MYH7, SCD, DVL3, CNOT4, SLC38A5, GASK1A, RUNDC3B, GSN, RB1CC1, EXTL3, OSBPL6, TMX1, CEPT1, ADGRL2, TLN2, KRTAP9-9, FAM117A, LHX1, AKAP14, ADCYAP1, ST3GAL5, VSTM2A, DIP2C, APCDD1, SHC3, LRRC10, SCOC, RNF144A, PIP5K1A, CACNA1C, MAP2K4, TESPA1, PPP2R3A, DGKH, HMGXB3, AGTPBP1, SHMT1, IGF1R, SLC13A3, PKD1L1, KANK3, FANK1, KCNG4, DSCAML1, EFNA3, CYBRD1, ATP6V0D2, NIPAL4, OR2C3, LRRC4C, LZTR1, LAMP3, ATMIN, PDE4A, COL11A2, CCL21, CLIC5, FURIN, COL16A1, IGSF10, TAS1R2, SNTB2, CXCL5, FRMD5, SDCBP2, PODXL, LIN28A, TRPM6, PDGFB, ZKSCAN5, DPY30, PPP2R5E, DIP2B, DPPA2, OLFML2B, USP22, RGS7BP, PDE6H, NTRK2, COL4A2, IL6R, EFEMP1, CSF3, NUP42, GTF3C4, SLC25A44, MICAL3, ASB14, SMTNL2, FAM241B, PRRT2, PXDNL, CIT, LCN2, POLR2J, AMDHD1, SERPINE1, ZDHHC24, DPY19L1, TBX20, ELF2, MRC2, VPS28, PNLIP, IL4R, CFAP54, OTOP2, TMEM222, MAOA, C15orf40, NEK10, H6PD, DNAJB6, YAF2, MYRIP, NBR1, ADAMTSL3, RERG, MOSPD1, CNP, SLC2A4, ARMC5, AGXT, TMEM132E, GFRA3, FAM216B, TAGLN, TCN2, FADS1, PCDHB12, BASP1, ZNF346, NACC2, VEGFB, RGS20, OR7D4, UNC5A, TRAT1, BTBD7, ITPR2, MIMS2, HSF4, SEMA6C, HSPH1, PALLD, FOXN3, EWSR1, TCF12, CXADR, FCF1, PIPOX, SFTPA1, RPL27A, RBL1, CALD1, ECRG4, SPTSSB, CFAP96, EHBP1, SOHLH2, IGF2BP3, PLEKHO2, EIF2S1, BIRC6, PRKCB, CD1A, MS4A4A, COL1A1, ABCC5, STOX1, TRIOBP, PRKAB2, KMO, RND3, CFAP43, NAE1, SGK1, ADD2, SLC24A4, TDRD12, RTKN2, ELMO2, NDNF, ADAMTS6, CIART, KIF21A, MEGF8, SLC22A9, TTC6, NECAP2, JMJD7-PLA2G4B, TSC22D3, POLH, CAVIN3, PGA3, SULT1A4, FN1, CD3G, THRSP, POLD4, ORM2, GPX3, C17orf107, RGR, LPCAT4, KPNA4, GNG11, TSPAN6, SET, ART4, SASH1, KATNBL1, LAMA4, TTI2, HOXC6, SLC29A1, CLDN11, CFAP144, NSUN7, NUS1, RECQL5, NID1, HOXA4, SVEP1, CALHM6, NCKAP5L, OSMR, OTUD7B, CDK5RAP2, DCTN3, TFAP2A, PTGER2, CREG1, CHRNA4, UACA, MYH11, CARMIL2, SLC61A1, MAP7D3, B3GNT2, PRR16, LPGAT1, HSP90B1, KMT5B, EIF4E1B, LTBR, HSPA1A, CDSN, ADH1B, SLC17A9, AVPR2, POGLUT2, ATP12A, SI, CXCL2, CXCL1, ZNF470, TLE4, MARCO, MYLK, OR5C1, KIF26B, MOGAT3, SLC39A12, KRTAP9-4, LDLRAD2, SLC6A13, GIT1, GLIPR1, INHBE, RNASEH2B, DVL2, PCDHB11, FUBP1, COX7A2, SAA2, CSDE1, HSPA1B, MAP3K10, HDHD3, SRRM5, AK9, VPS36, RXFP2, HOXC11, FER1L5, UGCG, BTC, THOC5, KRT13, SFTPA2, CTF1, TBX3, RAMP1, PRL, FAM135A, ECT2, MSX2, AQP8, CA14, KRTAP9-2, KRT31, ABHD12B, KRTAP3-3, CTLA4, OTULIN, PDLIM7, HNRNPA1L2, VTN, RAET1L, KRT33A, PDCD11, SPRY2, F11R, LOC102724971, CXCL16, TAC1, CNRIP1, FABP3, SPTA1, GTF2H2C, CALCRL, NRN1, EFNB1, GLRX, CCDC169-SOHLH2, PTH1R, CCN1, KLHL41, EPHA4, PAK3, ERN1, CYP11B1, STT3B, SH3BGR, FBXO2, IL10RA, DEFB124, ZNF397, SLC22A25, TLCD4, PXN, RGL4, CSF2, RAB11FIP1, ATF3, CCDC117, TIMP1, KCNA2, IDI1, GIPR, SRGN, CRYGC, FOXF1, IGLL1, ORM1, ZBTB22, FBLN5, GPRC5A, NIPSNAP3A, PPIL4, ACTG2, PERP, FBXO4, CADM1, MYOCD, C1QTNF7, SLC16A9, PLEKHG6, ACTA2, SLC6A14, NF2, DYRK4, PIGR, QKI, CLEC7A, NUAK1, PLA2R1, SLC17A6, WDR97, SLC25A38, PF4V1, FYN, CYP2C8, TMEM88, COL1A2, FANCC, FAT4, CEP78, HBB, STUM, ARL4A, GFOD2, BMP4, ANKS1A, ADAMTS3, S100A9, HTR2A, ZNF646, ART1, ABCG2, UBXN6, PPFIA2, DNAI1, CYP11B2, CD81, SLC9B2, INSIG1, KRTAP9-6, CEMIP2, GALNT18, PDGFRA, MORN2, FGF1, PTPN22, MEF2C, CYP2B6, ROBO1, LRRC37B, WWTR1, FAM53C, PIEZO2, WIPI2, JAM2, DIP2A, CSNK1A1L, PLA2G2A, SPARCL1, FBXL7, ENC1, GAS2, ALKBH5, LTBP1, ITGA5, AK2, LMBRD2, STING1, CMTM5, FAM120A, PATZ1, INHBA, ZNF808, FAM124B, EZH2, DUXA, STMN1, GRIN1, C22orf39, TRIML2, LMBR1L, CD3D, PAIP2, UBE2G1, CEP83, HOMER2, RIPK4, GJA5, OR13H1, ATP5F1B, BCAP31, ULBP2, ASS1, EFCAB10, PAX6, SEL1L, ZNF75A, HNRNPA1, HDAC7, WDR87, MCRIP1, DUSP15, ABI3, PHLDB1, CLDN15, CCDC198, RPL22, IL1RAP, ANTXR1, EIF5A2, SPAG17, LRRC8C, LAMA2, GATA3, PF4, TNS1, KRT34, SPACA4, ACE, INMT, COL15A1, BMS1, HAPSTR1, FST, AKR1E2, EPPIN, FHL3, OR1E1, HPDL, FAM167A, SPC25, DBH, TUFT1, IRX5, FXYD1, SEC16B, EVA1C, FRRS1L, ATP2B1, RNF43, PHEX, SHPK, SPMIP7, DISP3, CRISPLD1, PRICKLE4, NPNT, OR5W2, MTR, CENPQ, COL8A2, OR1E2, MAP7D1, VIPR1, ZBTB10, NOG, CFAP251, ASB4, ARIH2, CKM, CELF3, CAVIN1, SMTN, TC2N, DOLK, GALR2, IFNAR1, HLA-A, CFAP263, PON1, NFAT5, ASB13, CCL20, LRRC8B, MRE11, FGD1, SLC15A2, GPC3, SHKBP1, COL7A1, RAET1G, KRTAP4-16, CBLN3, CD248, SEMA4C, OSBP, CDH16, TMEM225, STAR, AHDC1, GLYR1, DDAH1, OR6X1, EPCAM, MYF6, TMEM37, CTSD, KRT8, GMNC, KRTAP9-8, AMER3, RASSF6, ARHGEF25, CSDC2, TGFBR3, TBC1D13, FBXL20, CD79B, EHF, RC3H2, KRT33B, CXCL3, MMD, BPI, MAD2L1BP, XIRP1, PEBP4, PLA2G4B, KLF8, SHTN1, CYP2C19, SOD2, RBM10, SLC5A1, ME1, ARL6IP5, CRYZ, DHDH, VEGFD, IL1A, USP19, CHN1, POGLUT3, KCNQ1, SIGLEC10, SLC43A2, ICAM2, SIGLEC11, SPP1, ZP2, INSR, TMEM202, OR8B12, ZNF518B, BMPR2, VDAC3, TMPO, GPR37, CERS3, CIAO2A, SLFN14, GABRQ, TSPYL1, KMT2E, LOXL2, CIB2, AFG2A, IGLL5, ENKUR, KRTAP9-7, CEP85L, ADAMTS1, RGS5, GNG8, MYH10, HOATZ, KRT25, PDIK1L, DPPA4, EPB41, GRPEL2, DAPL1, THEM5, SCN4B, GPR174, HSPBAP1, ULBP1, TERF1, CDC26, RBM20, CSPG4, MMP2, NCOR2, NCAM2, SULT1A1, NATD1, NRXN1, SAA1, CFAP44, CDK16, PKD1, SINHCAF, TM4SF20, SCN9A, MRS2, CFAP210, HEG1, ZNF697, SACS, LRRTM4, RAMAC, MYADML2, SGIP1, RUNX3, CLDN12, TREH, C5, FSTL5, DRC12, SLC8A1, PGA5, SLC38A11, PSMD9, BMF, HIGD1B, ADCY2, TEX26, SLC6A4, SULT1A3, MS4A15, SLC26A4, MCM10, RPL14, IDE, SPINK2, C2CD3, GOLGB1, LRAT, FOXF2, CYP2C9, CNNM3, ZDHHC2, KRTCAP3, DNAI3, ESPL1, LRP5, RASGRP2, ELAVL4, SSR1, DCUN1D1, PGRMC1, CYP7A1, ACTC1, SLC7A7, SKAP2, PPM1L, SLC44A5, PGA4, KRTAP9-3, GIMAP5, THSD1, ACTMAP, THPO, ALKBH1, TEX12, TLE1, FAM81B, SCARB1, SPAG6, DNAH11, PGGHG, DNAH7, OR2T27, GJB1, TMEM54, B2M, ACP2, S100A8, ATL2, TCP11L1, CD300LG, ADAM2, RIMS2, UGP2, TBATA, ADRB3, MAP3K4, FBN1, SLC47A1, TEK, OR12D2, TTLL5, ITGA1, PCDH17, RPAP3, NAA25, KCNMB2, ENTPD3, ADCY4, INPP1, CTRB2, AOC3, ATP13A5, PCYOX1L, COL6A1, NADK2, CCDC28B, RPA3, JUN, CTNNBIP1, SLC2A12, ABCA6, SLC6A5, THYN1, SULT1A2, ELMO1, OR52A5, FSTL1, COL3A1, OR2W1, RNASE1, MAZ, PLAAT1, FBLN1, GPM6A, ADGRF5, DNAAF6, RTP2, EDNRB, KHDRBS3, ITGB3, COL4A1, HBD, ZNF703, CCDC54, NCF1, GYS2, ASB1, PALM2AKAP2, GGCX, CPE, ROBO2, DOCK4, KL, GLP2R, CYP39A1, ZCCHC10, KCNE1, ITGA6, ATXN7L1, HCN1, APOD, ZNF503, OR4N5, P2RX3, CD55, CFAP206, ZNF709, CNOT1, VWF, PALB2, CCDC110, CAPSL, ESYT1, SERPINB13, MEIOC, NR4A1, DBP, KRTAP3-2, CFAP141, ALDH1A2, SLC25A47, MYO5B, GTF2H2, USP12, MPZL2, PNMA8A, PLEKHG2, PTN, RASGRP1, HAUS6, GZMK, PMP22, OR52N2, ZFHX4, CFI, AGR2, SLC36A4, TXNDC2, CXCL6, SNX29, APH1B, GPAM, COL24A1, ONECUT1, DISP1, FGFBP1, FGF5, ADH1A, GHRHR, SLC22A3, TREM1, TMEM204, C22orf23, WDR77, GPR158, KRTAP11-1, GPR162

Column: 1478-811X-11-60-S2.doc-0-
Caption: selected for qRT-PCR to confirm and validate the microarray gene expression levels (Additional file **2**)  Additional file 2: Table S3Validation of microarray gene expression in the lungs of Mtb-infected rabbits at 3 hours by qRT-PCR  Click here for file
Genes (14): CAV1, CD36, CXCL10, SPP1, STAT1, CCL4, IL4R, IL1A, CCL2, TGFB2, TNF, CD38, IL18, IRF5

Column: 1478-811X-11-60-S3.doc-0-Gene_Symbol
Caption: upregulated in response to HN878 infection, compared to 179 in CDC1551-infected rabbit lungs (Figure **3**)  Additional file 3: Table S4List of SDEG involved in inflammatory response in Mtb-infected rabbit lungs at 3 hours  Click here for file
Genes (276): NFKB2, IL11RA, LTB, CXCL8, FCGR3B, MAP3K8, CCL5, PTPN1, FCGR2A, FCGR3A, CD48, CXADR, CD200R1, CHRM2, CCL2, MAPK1, FGG, CIITA, CD1A, LY96, PDGFRA, JAK1, TLR10, PRKCD, HLA-F, PSME2, EDNRA, GNAI2, IRF8, EDNRB, JUN, COL1A1, SPHK1, LAMA2, CD81, BIRC3, SRGN, TLR4, PTGDR, CTSB, HLA-DQB1, SELL, CXCR2, PDE5A, HSP90B1, TIMP1, CCL18, F3, CSF2, COL4A6, SMURF2, TAC1, ANGPT1, PIK3CD, BMPR2, IL23R, ITGB7, LYN, MYLK, JAK2, LCP2, HSP90AA1, ITGB3, PROS1, IRF7, HLA-DMB, PLEK, RIGI, GNA11, NCR1, GRK6, SHC1, CADM1, SFTPA1, FBN1, BCL10, IL1RN, CXCL10, TAP1, INHBA, CCL20, COL4A1, GZMB, SERPINF2, HLA-DMA, FCGR2B, NCK1, ZAP70, MMP1, THBS1, PRKCQ, TNF, PPP3CA, PTGER3, MEF2C, FYN, IL5, HLA-DRA, PYY, PTPN2, F2, CXCL6, NOD1, ITGA1, ANXA1, PDGFB, CR1, ITGB1, PSMB9, CASP1, SAA1, CXCL1, APOB, COL4A3, PXN, SERPINE1, PF4, VTN, CD3D, BLNK, FAS, NR4A1, CYBB, SH2D1A, PYCARD, RAC2, SOCS2, CD1D, OCLN, SH3BP2, BGN, THPO, IFNAR1, GRB2, VWF, F11R, CXCL9, NCAM1, CD3E, ICAM2, IL15, CDKN1A, TNFSF13B, PSMB8, GZMA, GRK5, JAML, ITGAL, PDIA3, TLR2, PRKG1, HLA-A, PTGER4, CXCL5, HLA-C, STAT1, CTF1, LY86, CSPG4, IRF5, CD44, CCL19, PRF1, PLAU, CTSH, CASP8, VEGFB, CXCL3, NLRP3, BDKRB1, CXCR6, LAMB2, NTS, CD274, FN1, GATA3, ICOS, MX1, CFB, ITGB2, SRC, WASL, BID, HMGB1, SOD1, IL22, DOCK8, CD74, CASP4, SPARC, FLT3, TREM1, P2RY1, IL18, PRL, NOS3, EDN1, RGS1, ITGAX, PSMB10, VEGFC, RASGRP1, CD36, CCL4, CD2, FPR2, GNAS, IRF1, VEGFD, CD27, IL1RAP, HTR2A, CCL21, GPR17, HLA-DQA1, PTEN, IL4R, TEK, MME, CD86, CXCL16, CCL3, IL2RA, CD9, COL4A5, NCF1, S100A8, VCAN, NFKBIA, A2M, APP, OLR1, CD226, PSAP, CLU, HCK, IL1A, TXNIP, THBS2, MYH10, CTSS, PTGS2, TGFB2, PSME1, B2M, LTBR, LGALS3, CXCL2, IKBKE, GSK3B, CSF1R, TF, CD38, CSF3, CD79B, HGF, IL6R, CAV1, GUCY1B1, ITGA5, SPP1, PTGER2, SH2B3, CXCL13, PRKCB, CD55, RHOB, FPR1, TFPI, LCK, CD3G, PTPRC, CD14, ELMO1, S100A9, COL4A4

Column: 1478-811X-11-60-S6.doc-0-Unnamed_0
Caption: denotes inhibition of the downstream network in the HN878-infected samples (Additional file 5: Table S**6**)  Additional file 6: Table S7List of SDEG involved in the canonical STAT1 mechanistic network in the lungs of Mtb-infected rabbits at 3 hours  Click here for file
Genes (260): ITGAE, ANXA1, PDGFB, CD2, FLNC, PSMB9, CTF1, SOCS2, HGF, CDK1, GBP5, FZD2, MX2, IL23R, MAPK1, CIITA, BLNK, CTSB, CASP8, HLA-C, CXCL8, CXCL1, HLA-DQA1, CXCR2, CXCL2, BMP2, CXCL13, LAMB2, EPOR, PLAU, IFIT3, COL4A1, GZMB, HLA-DMB, OAS3, NR4A1, HCK, SMURF2, XAF1, TIMP1, FCGR3A, UBE2E1, ITGA5, CTSS, FYB1, COL5A2, TGFBI, RIGI, CASP1, CD226, FYN, GZMA, CCN1, TGFB2, OLR1, ANGPT1, ICOS, LGALS3, F3, GBP1, MMP1, TAP1, A2M, GSK3B, IL15, CD1D, CCL4, TNF, ARHGAP5, PSME1, ITGB7, CASP5, SPARC, CXCL5, MAP2K4, CDC20, TXNIP, VEGFC, NPEPPS, SPHK1, EDNRB, MARCKSL1, SPP1, IL22, ZAP70, OAS2, UBE2B, CDKN1A, PRF1, CD74, COL1A2, FAS, MYL9, P2RY1, F11R, MX1, CSF2, CCL3, CR1, THPO, ITGB2, MYLK, IRF7, LYN, MAP2K6, UBE2C, PF4, SOD1, GRK5, YES1, TACR2, FCGR2B, IL2RA, CSF1R, CSF3, CD38, COL1A1, HLA-DMA, NOS3, SHC1, HLA-DRA, OCLN, CD44, RAC2, MAP3K8, GRB2, CXCL9, KPNB1, CASP4, IGF1R, FPR2, TAC1, ITGAX, TLR2, NCR1, PROS1, RAMP1, VCAN, CDH2, C1QC, CD14, FN1, APP, TREM1, MYH10, CD1A, NCAM1, CLU, CCL5, PLEK, RHOB, CD55, S100A9, GPR17, PSMD12, PDGFRA, IRF8, PRKCD, THBS1, TOLLIP, LY96, ITGB1, EDN1, PSMB10, CAPN2, IL1RN, CCL2, NFKB2, PSAP, CD36, PSMB8, EDNRA, LCP2, IL4R, RIPK1, IL1R2, LTB, IKBKE, BID, PTEN, S100A8, SRC, PYCARD, HLA-F, PTPN2, BDKRB1, IRF5, COL3A1, LTBR, CD3G, CD274, NTS, GATA3, CCL20, B2M, SELL, FPR1, GBP4, GBP7, WWP1, SLC7A5, HSP90AA1, CD86, CXCL10, BIRC3, VIPR1, IL5, HLA-A, CXCL16, GNAI2, TRPC3, ITGB3, SH2D1A, CYBB, MYH7, DAG1, SAA1, CXCL3, NFKBIE, CXCL6, PAK3, CCL18, HTR2A, JAK2, PRKCB, FCGR2A, PRL, ADCY7, PPP3CA, CD9, PTGS2, C1R, TFRC, SFTPA1, C1QB, TAP2, CAMK2D, FGG, IL6R, NID1, IL18, PTPN1, PRKG1, TLR4, HMGB1, CTSD, CCL19, INHBA, PSME2, CFB, CTSH, RACGAP1, TNFSF13B, CTSK, CAV1, ITGAL, IL1A, SERPINE1, THBS2, HLA-DQB1
